Paper: PMC6343046
Gene lists read by software from the paper's tables and supplementary files (Rummagene). Names were converted to human gene symbols, whatever the organism studied; row order is not kept.

Column: dvy028.nxml--b_Identified_gene_in_this_study
Caption: cg16668397 (JPH3) and cg17053854 (SEPT9) whose differential methylation was significantly correlated with gene expression (**Table 8**)  Partial Spearman rank correlation coefficients between DNA-m and gene expression in the cord blood of 155 newborns born to a subset of the 369 subjects from the IoW cohortCDH4FAM132AACAP3DAZAP1LGI2RTKN2MYRIPCRISPLD2SLC6A9WNT2BSYCP1TMEM222BCL11ASLC16A10JPH3TRPM5TMEM161BPADI3FBXO25NINNSMAFSEPT9-RASA3TSNARE1SAMD11CDCP2UNC5BMYOM2SYT16
Genes (34): ACAP3, ACOT4, ANKRD65, BCL11A, C1QTNF12, CDCP2, CDH4, CRISPLD2, DAZAP1, FBXO25, JPH3, LGI2, MYOM2, MYRIP, NIN, NSMAF, PADI3, PALM, RASA3, RTKN2, SAMD11, SEPTIN9, SLC16A10, SLC6A9, SYCP1, SYT16, TMEM161B, TMEM222, TRPM5, TSNARE1, UNC5B, VWA1, WNT2B, ZC2HC1A

Column: dvy028.nxml--Associated_gene
Genes (28): ACAP3, BCL11A, C1QTNF12, CDCP2, CDH4, CRISPLD2, DAZAP1, FBXO25, JPH3, LGI2, MYOM2, MYRIP, NIN, NSMAF, PADI3, RASA3, RTKN2, SAMD11, SLC16A10, SLC6A9, SYCP1, SYT16, TMEM161B, TMEM222, TRPM5, TSNARE1, UNC5B, WNT2B
